Paper: PMC10696029
Source: Rummagene, which extracts columns of genes from supplementary tables. Genes are given as human symbols even where the study used another organism, and not in the table's order.

Column: 41598_2023_48084_MOESM3_ESM.xlsx-Supplementary_table_S2-Unnamed_3
Caption: Supplementary Tables
Genes (94): AKT1, BCL10, BCL2, BCL3, BTRC, CARD10, CARD14, CCL2, CCL20, CD40, CD83, CHUK, CREB1, CREBBP, CSF1, CSF2, CSF3, CXCL1, CXCL8, EDARADD, ENPP2, FADD, FASLG, GAPDH, GUSB, HPRT1, ICAM1, IER3, IKBKB, IKBKG, IL10, IL12A, IL12B, IL1A, IL1B, IL1R1, IL2, IL2RA, IL6, IRAK1, IRAK1BP1, IRAK2, LTA, LTBR, MALT1, MAP3K1, MAP3K14, MAP3K7, MYC, MYD88, NFKB1, NFKB2, NFKBIA, NFKBIB, NFKBIE, NKIRAS1, NKIRAS2, NOS2, PTAFR, PTGES, PTGS2, REL, RELA, RELB, RIPK1, SELE, STAT1, TAB1, TBK1, TLR1, TLR2, TLR3, TLR4, TLR6, TLR7, TLR8, TLR9, TNF, TNFAIP3, TNFRSF10A, TNFRSF10B, TNFRSF11A, TNFRSF1A, TNFSF11, TNFSF15, TRADD, TRAF1, TRAF2, TRAF3, TRAF4, TRAF5, VCAM1, ZFP36, ZNF675
